Paper: PMC11111544
Gene lists read by software from the paper's tables and supplementary files (Rummagene). Names were converted to human gene symbols, whatever the organism studied; row order is not kept.

Column: 43032_2024_Article_1458.nxml-Table_1-Prime
Genes (6): GAPDH, LIF, HOXA10, VEGFA, PRL, IGFBP1
